Source: Rummagene, which extracts columns of genes from supplementary tables. Genes are given as human symbols even where the study used another organism, and not in the table's order.

Genes (8): HK1, HK2, HK3, MRC1, NDUFA2, NDUFS2, SLC2A1, SLC2A3
Column: 41598_2021_Article_92436.nxml--Gene
Caption: Ace RT-PCR RT Master Mix kit (TOYOBO, Osaka, Japan) following the manufacturer’s instructions. cDNA (**1**)  Sequences of primers used for RT-PCRβ-ActinTNF-αiNOSCD206Arg1GLUT1GLUT3HK1HK2HK3NDUFS2NDUFA2

Paper: PMC8225620
